Paper: PMC4874628
Gene lists read by software from the paper's tables and supplementary files (Rummagene). Names were converted to human gene symbols, whatever the organism studied; row order is not kept.

Column: pgen.1006051.s002.docx-0-Gene_Symbol
Caption: of 62 genes were found to be significantly associated with HCC (p < 0.05) (**S1 Table**)  Significant variations within human chromosome 4q21-25.(DOCX)  Click here for additional data file
Genes (24): ADH5, ETNPPL, SCARB2, SEC24B, MRPL1, TIFA, ENPEP, THAP9, GK2, HERC3, ADH1C, CASP6, DKK2, CDKL2, HSD17B13, SCD5, NUP54, FRAS1, EGF, UNC5C, COL25A1, SHROOM3, FAM13A, LARP7
